Paper: PMC11734446
Gene lists read by software from the paper's tables and supplementary files (Rummagene). Names were converted to human gene symbols, whatever the organism studied; row order is not kept.

Column: 12943_2024_2223_MOESM2_ESM.xlsx-Supplementary_Table_S1-Unnamed_1
Genes (20): GAK SNRPD3 CAMK2B PLS3 EPN1 BCLAF1 SPTBN4 CTNNB1 PPP1R9A CRACD RALBP1 UACA SHKBP1 CRYBG2 RACK1 SPTB ARHGAP11A HSPA1A COIL REPS1
